Paper: PMC12405813
Gene lists read by software from the paper's tables and supplementary files (Rummagene). Names were converted to human gene symbols, whatever the organism studied; row order is not kept.

Column: PCN-79-561.nxml-Table_1-Unnamed_0
Genes (7): ATP5PF F2 F3 F5 F7 F8 F9
